Gene lists read by software from the paper's tables and supplementary files (Rummagene). Names were converted to human gene symbols, whatever the organism studied; row order is not kept.

Genes (6): FGF12, FKBP5, RPS6KA2, SBNO2, SOCS3, TOM1L2
Column: jjad133.nxml-Table_2-Gene_name

Genes (6): COQ8A, CYS1, DISC1, MUC4, PLCD1, TNIK
Column: jjad133.nxml-Table_3-Gene_name

Genes (9): ATP2B1, MCOLN2, MMP25, NDUFS6, PAG1, PIKFYVE, SH3RF3, TSPAN15, WDR64
Column: jjad133_suppl_supplementary_material.docx-3-Gene_Name

Genes (73): ABCA3, ACSM6, ADGRD1, ATXN2, BAHCC1, BCL3, BDH1, BLCAP, C1orf21, CDC42BPB, CHD3, CISH, CLEC3B, CLU, CNOT4, CPNE2, CYP7B1, CYS1, DHX16, DTNB, EDN2, EHD1, EMC1, ETV6, FBLN5, FKBP5, GCLM, GHRH, ICA1, ICAM5, IMMP2L, INPP5A, KIF21B, KSR1, LRSAM1, MAP4K4, MIDEAS, MRTFA, MUC4, NRDE2, NUP58, P4HB, PACS2, PALM, PIKFYVE, PIM1, PIM3, POLDIP3, PPP2R5B, PSMD1, PTX4, QTMAN, RAP1GAP2, RCSD1, RPS6KA2, RPTOR, SAG, SCARB1, SELPLG, SETD1B, SIK3, SLAIN2, SLC29A3, SLC51A, SPDEF, SYNJ2, TCEA3, TOP1MT, TRIB1, TSPAN15, VKORC1L1, WRAP73, XTBD1
Column: jjad133_suppl_supplementary_material.docx-4-Gene

Genes (15): ARHGAP26, CBY3, CLSTN1, CYS1, FKBP5, LPAR5, MAP4K4, PTX4, RPRD1B, TK2, TOR1AIP2, UPF2, VCL, WRAP73, XTBD1
Column: jjad133_suppl_supplementary_material.docx-5-Gene_Name

Genes (25): ALPK3, ARHGAP26, CEBPE, CHSY1, CLSTN1, DCTN2, ERG, FGR, FKBP5, HAUS8, ITGAE, LPAR5, MAFF, MAP4K4, MCM2, MTHFD2L, MYADM, RERE, RPRD1B, SWAP70, TK2, TOR1AIP2, UPF2, VCL, XTBD1
Column: jjad133_suppl_supplementary_material.docx-6-Gene_name

Genes (5): AIP, NLRC5, SOCS3, STAT3, TRIM69
Column: jjad133_suppl_supplementary_material.docx-8-Gene_name

Paper: PMC11324340
